Paper: PMC7719442
Source: Rummagene, which extracts columns of genes from supplementary tables. Genes are given as human symbols even where the study used another organism, and not in the table's order.

Column: pgpm-13-707.nxml--Category
Caption: Bottleneck (BN), EcCentricity, Closeness, Radiality, Betweenness, and Stress in CytoHubba plugin29 of Cytoscape software (**Table 1**)  The Top 8 Genes Calculated by CytoHubbaBNFOSCCL4CXCL1ATF3MYCICAM1CEBPBJUNB
Genes (7): CEBPB, CCL4, ATF3, MYC, CXCL1, ICAM1, JUNB

Column: pgpm-13-707.nxml--Several_Topological_Algorithms_in_CytoHubba; pgpm-13-707.nxml--Unnamed_8; pgpm-13-707.nxml--Unnamed_9
Genes (8): CXCL1, CCL4, MYC, FOS, ZFP36, CEBPB, JUNB, ATF3

Column: pgpm-13-707.nxml--Unnamed_2
Genes (7): ATF3, JUNB, GPR183, FOS, CCL4, CEBPB, CXCL1

Column: pgpm-13-707.nxml--Unnamed_3
Genes (8): CCL4, JUNB, ATF3, ICAM1, CXCL1, ZFP36, MYC, CEBPB

Column: pgpm-13-707.nxml--Unnamed_4
Genes (8): ZFP36, CEBPB, JUNB, GPR183, FOS, CCL4, MYC, CXCL1

Column: pgpm-13-707.nxml--Unnamed_5
Genes (7): MYC, FOS, ATF3, GPR183, CXCL1, CEBPB, JUNB

Column: pgpm-13-707.nxml--Unnamed_6
Genes (7): CXCL1, CCL4, MYC, CEBPB, ZFP36, JUNB, ATF3

Column: pgpm-13-707.nxml--Unnamed_7
Genes (9): ICAM1, CEBPB, FOS, MYC, MCC, CXCL1, JUNB, CCL4, ATF3

Column: pgpm-13-707.nxml--Unnamed_10
Genes (8): JUNB, CCL4, MYC, ATF3, CXCL1, ICAM1, CEBPB, FOS

Column: pgpm-13-707.nxml--Unnamed_11
Genes (9): JUNB, CCL4, ATF3, ICAM1, GRP, CXCL1, CEBPB, FOS, MYC
